Paper: PMC9500071
Source: Rummagene, which extracts columns of genes from supplementary tables. Genes are given as human symbols even where the study used another organism, and not in the table's order.

Column: 41598_2022_Article_19732.nxml--Gene
Caption: of osteogenic differentiation associated genes in cultures showing MV-induced mineralization on days 7 and **2**  Top 10 upregulated genes of differentially expressed genes (DEGs) on HGFs MV stimulation related to (a) Extracellular matrix (ECM), (b) Inflammatory response (INF), and (c) Ossification (OSS) after 3-day culture. In the ECM group, MMP1 and MMP3 were upregulated with MV stimulation. Genes related INF (IL8, CXCL1, C3, SAA2, SAA1 and PTX3) continued to be highly upregulated(a)TFPI2TIMP3MMP1MMP3NOVABI3BPVEGFAPXDNMMP10ADAMTS6(b)IL8CXCL1C3IL6CCL2CCL11PTX3BDKRB2PTGS2SAA2TNFAIP6(c)IARSDDX21KLF10NAB1FSTL3GPNMBFOXC1MYBBP1ATNCRSL1D1
Genes (30): MMP10, RSL1D1, MYBBP1A, TNFAIP6, BDKRB2, SAA2, TNC, FSTL3, PTGS2, MMP1, CXCL8, IARS1, CCL2, KLF10, CCL11, CXCL1, PXDN, ABI3BP, C3, TIMP3, NAB1, VEGFA, MMP3, IL6, PTX3, TFPI2, FOXC1, ADAMTS6, DDX21, GPNMB
